Source: Rummagene, which extracts columns of genes from supplementary tables. Genes are given as human symbols even where the study used another organism, and not in the table's order.

Genes (32): ADRB2, BARD1, BTG3, CCDC59, CCL4L2, CCP110, CYP1B1, DDIT3, ERF, FAM53C, GADD45B, GIMAP8, HSPA1B, IL27RA, ING2, MS4A7, MSH6, MYC, PHF13, PTTG1, SERTAD3, SGK1, SLC25A25, SLC25A28, SLC2A11, SPATA2L, TNFRSF12A, UBTD1, ZBTB48, ZC3H12A, ZC3HC1, ZNF791
Column: pone.0089750.pdf-5-Unnamed_1

Genes (7): BARD1, DDIT3, GADD45B, MSH6, MYC, TBP, YARS1
Column: pone.0089750.s003.doc-0-Target
Caption: the Universal ProbeLibrary collection (Roche Applied Sciences, Oslo, Norway). Primer sequences are listed in **Table S3**  Primers and probes used for reverse transcriptase quantitative polymerase chain reaction analysis. (DOC)  Click here for additional data file

Paper: PMC3934935
